Gene lists read by software from the paper's tables and supplementary files (Rummagene). Names were converted to human gene symbols, whatever the organism studied; row order is not kept.

Genes (8): CDH5 PECAM1 COL1A1 NCAM1 VWF KDR PDGFRA ACTA2
Column: EMS151900-supplement-Extended_Data_Figure_2_Source_Data.xlsx-Source_data-Extended_Data_Fig_2e

Genes (1520): NSG1 ACSM3 TMEM59 H2BC21 ID3 ASMTL MUC3A GFRA3 PPARG ORAI3 ADAM9 CYP2B6 CYP2S1 GAST SULF2 PAM CLGN CPM CAST ASGR1 CYBA IHH ARL15 TRIM38 FUCA2 APELA NPW SC5D EPS8 BACE2 C3orf70 GALK1 APOA4 HEY1 HSPA12A PRSS23 NIPAL1 ZNF563 KLB SUGCT ARHGAP45 A2M IGSF9 TP53I3 CTXND1 ARHGAP18 NAT8 ANPEP TJP2 ANTXR2 ADHFE1 DPPA3 RELL1 OSGIN1 NOMO1 DDX25 RHOBTB1 CCN1 CD164 SEMA3C TAC3 HOGA1 SERPINB1 NTS LGALS3 FCER1G KCNJ13 ID2 MEF2C FKBP11 CALB2 SCN7A HSPB8 CHST2 FAM24B SLC22A3 DPP4 GCGR ADAMTS1 HS6ST2 NAV2 GLB1 RASEF EMP3 VMP1 IL1RAP SESN1 CBX8 FOSL2 DACH1 BIN1 KCNC3 GOLIM4 SCGN SELENBP1 IQGAP2 STAP2 DOK1 ZNF503 HOOK1 TMEM59L RNF212 IGFBP7 GPR157 SLC19A3 PGBD5 ITGA3 HPRT1 VCAN GNB5 VEPH1 LGALS3BP HGD CERCAM CEBPD DPP6 NOSTRIN TCIM RGL1 MEIS1 TBX2 TSPAN8 MECOM CRYL1 CAPS RASSF6 KLHL29 ACAN ENPP2 BLVRB PPP1R3C MTHFD2L MICAL1 OPN3 GRIP2 NUDT7 GOLT1A SERPINF2 DIO1 SFTA2 CCDC183 SPTLC3 ATP6AP2 SFXN3 PAG1 PCNA ALDH3A2 SLC39A5 SPIN4 MMP16 PHKA2 BCL3 HOXB7 SMLR1 PRR15L CAMK2N1 RHOU CHPT1 CHPF2 C12orf75 PYGL CX3CL1 STK17A HPN UGT2A3 FOXP1 FREM2 LAMC1 UGCG SLC38A4 PROSER2 PFKP GLIPR1 SARM1 UGT3A2 MISP NIPSNAP3A PLS3 TF FKBP7 DHRS1 SFRP5 NLRP1 ALDH1A1 FBXO2 THRB PCYT1B GGH COX6A2 BHLHE40 HYAL3 LRRC24 LIPH ACAA1 TFF3 PANK4 KCTD1 PLD1 NDRG1 DAB2 TAPBP ST8SIA3 AOPEP FAM151A PCSK1N OS9 PCP4 HMGCS2 EEPD1 CCDC160 FXYD3 RASSF9 ZBTB20 SERPINA11 SLC4A4 NFKBIE MBNL3 REEP1 GATA5 NEFH AMN1 C2CD4A MITF ELF3 EIF4A3 PLA2G15 SLN CKMT2 GSTA1 STXBP6 KLHL13 PIGB PRRT2 FAM193B SCML1 TMEM263 GSN FBXL7 LYZ SHB LURAP1L ACADVL NOVA1 FAM149A ACOX2 CACHD1 NANOS3 ANXA5 DACT3 TDRD12 GSTM3 RAB38 TMEM35A MXD1 URAD SESN3 P2RX4 BICC1 KLF3 GRIA3 C2CD4B EDA2R MET PLEKHG3 SCARB2 ACOT2 VASN MASP1 PROX1 FHIT KITLG ZG16 ARID5B FARSB GALNT5 TACSTD2 DENND2D MTTP ACADSB PLD3 OAF NPY KDELR3 BLVRA STARD5 FGB PALMD CAPG PTK2B MAP3K1 CTSE PRRG1 IRAK4 ID1 DST GPX2 PTGER4 GUCA2B TMEM102 HABP4 EFEMP1 NPC1L1 DUSP5 CD3D IGSF23 LRRC32 FRAT2 DYRK4 ECH1 MANBA MMP10 INTS5 SULT1A1 FCGRT SULT1A2 FOLR1 CDX2 YBX2 SPRY1 LAMP2 DGKA PLAC8 SPOCK2 SERPINA1 PTPN3 CGREF1 TECR KCNS3 CSRP1 AKAP19 CEACAM6 CXXC5 IGFBP3 CTSF RCBTB2 FOXA1 CMTM7 DDB2 PIGH FAH PDGFRL PKNOX2 APMAP HSPA1A UQCRC1 SNAP25 SLCO2B1 KCTD12 HARS1 ANXA4 PAQR9 SULT1C2 ONECUT1 TMEM139 DAPK2 SLC8B1 TRIM8 SERTAD1 GABRA2 SCFD2 GOLM1 IL18 FDXR TBC1D8B MAFK ASPHD1 SLC30A4 GUSB MGARP BEND5 CDO1 PLXDC2 CLRN3 VWA1 CHGA ETFB GMNN SLC16A10 AMHR2 MESP1 SAYSD1 EGFR INPP1 KCNJ16 HPS3 PARM1 SGMS2 IL32 MOB3B CREG1 VIM SGCE MELTF LEPR FOS ANXA2R CNIH1 SRGAP3 KLHL5 F2RL1 DUS3L NCF2 STAT3 NGEF DDC CLU HLA-C GPBAR1 HPGD PRKD1 MCEE TENT5B LGI4 VPS13C REN CRIP2 EXT2 F5 PARD3B PEX3 CDKN1C KAZALD1 ABCC6 DUSP9 SULT1E1 FUT4 TMPRSS6 HABP2 TBC1D4 ZDBF2 H2BC5 MVP KISS1 FH GPR176 FTCD CPOX MPC1 RAI2 ZNF287 RARRES1 FLT1 BGN MAOA PPP2R5B SERPINA5 CNKSR2 QPRT PSME1 IER5L RAB27B SLC30A8 HEBP1 PGBD2 ROBO1 ST6GALNAC1 ESRRG BMP6 DUSP6 CDH6 CXCL8 RELN ZFP36 GNE GJB1 AQP11 CLSTN3 CFTR DPP7 WFIKKN1 HOXA1 MMP1 LGALS2 PDLIM4 AGR3 HMOX2 NAB2 DHRS7 MUC13 CDT1 HLA-E PPP1R13L CAPN8 CAMK2B CD302 UGT3A1 LITAF CASZ1 RAB29 LAMC2 B4GAT1 PKP3 LMF1 NAGLU LOXL1 SLC7A7 TRIM17 MYEOV DACT1 CTU1 ANGPTL4 SOD3 AGPAT2 TMEM178A SLC12A4 FGG FAM216A SBSPON GPRIN3 SNORC TNFSF13B SEMA3D UGT2B11 TINAGL1 HSD17B8 NAAA BMERB1 PDE3A HAPLN3 SLC1A3 EPAS1 STARD13 DPF3 NRG3 GIPR METRNL GCA NBEAL2 PTOV1 DRAM1 LUM AKR1B10 RAP1GAP2 GSTA2 SMOC2 VTN RNF128 TSPAN6 SNCA ARHGAP10 NEURL1 KIRREL2 RAB3C WNT11 FAM110C ARL6IP5 PRDM16 NR4A2 KCNJ8 PDE11A SYNE3 EBF4 SH3RF2 IFNGR1 GCNT4 CD46 GPRC5A ADCY9 GLA FAM162A C6orf141 GNB4 CLCN4 PRMT2IP LCP1 TMEM170B CASP4 NR2F2 ALDOC WWC1 COMTD1 TST SLC27A2 CCND1 APH1B TUBB4A LIPA DYRK3 PLA2G10 PAK3 SMOX SYTL5 NCALD SLC46A1 NES AIG1 ABCA7 SOBP TTR PRODH2 CFL2 SP8 RND1 GRK5 LAMA3 PLBD1 SPATS2L FAS ISYNA1 TBC1D2B GABRB1 RGS1 CYP4X1 APOM CSRP2 IFFO2 CD47 TFPI EGR1 TMEM184A ATP6AP1 STAR RAE1 MTCL1 AKAP7 GARIN2 SLC22A17 PGAP4 COL9A1 C3orf52 GPC3 AMBP GIPC2 GLYATL2 CP RNASE1 SCN9A RND3 EFNB2 CNR1 NHERF2 CXCL16 EDN1 SLC16A3 SERPIND1 CIART HTRA3 NRP1 TOX3 H1-2 SLIT2 ATP1B1 PDX1 RASA4 PIK3IP1 EDNRB BAALC PGM2 TM4SF1 OVOL2 CSGALNACT1 LHPP A1CF RAP1GAP FUCA1 OLFML3 PLEKHF1 COQ8A XRCC4 PSD3 RARG PRKCE PNMA3 SLC35D1 PGA5 SMTN ONECUT3 HSD17B11 FBXO17 LPAR1 KIF12 TMEM37 RAMP2 PALM3 MRM3 CPN1 ZBTB16 SIAE PIK3AP1 SLC18B1 HNF1A GNAI1 SLC43A2 ATP8B3 GSDME PCSK5 DOK4 GUCY1A2 CCDC68 MACROD1 BCAM ESD DECR1 TM4SF4 LINGO1 PPM1J LAYN CLDND2 MOXD1 IMMP2L B3GALT1 PROCR MDH1 CREB5 PDE8A BAG3 EDIL3 MICA SRPX ENPP1 ANXA8 DEGS1 DET1 PDGFB KRT7 RASSF4 APOC3 CBLC DPYSL5 ZNF467 C1orf116 SMPD1 EFHD1 DEFB1 CITED4 CADM1 B3GNT8 CGA GLYATL1 ERBB3 APOA1 ADGRG6 PLXND1 PCYOX1L MINDY1 SLC44A3 KLF10 ARK2C SPR TUBA4A ADGRG1 FAT3 SAR1B AVPI1 SPX PRKCD PC SIRPA OBSL1 CD7 MFSD6 SLC43A3 RBP4 ARL14 ANXA9 SNAI2 PRRG4 RBM46 TMEM86B LAD1 VSIR IGF1 CCND2 NDFIP2 F2R GADL1 ABCF3 ESAM LSAMP BCHE SLC16A8 ITGB6 PDIA3 C1S SLC47A1 SUCLG1 OXT SMOC1 ARAP2 FBXL8 IKBIP NRIP3 REC8 DUSP15 JAG1 SPINT1 H2AC25 GPM6A RSPO3 CTSH TNFSF15 PHGDH TSHZ2 ALDH5A1 ANG SNX22 CHST13 P3H1 HAUS7 PDGFRA CIDEB NT5E CNGA1 TFF2 TNFRSF19 ITGA2 LIF CLPB IDUA TGFBR2 P3H3 ACSL4 MYZAP SH3PXD2A SFRP4 B2M ARHGEF28 PEX6 HADHB PLXNC1 TGM2 EFNA3 HAAO MGST3 SERPINA6 ECE2 APLP1 NKD2 SPINK1 HLA-DPB1 CYP4V2 ANXA1 ATF7IP2 SCT ITGA1 PAH DEPP1 HBD CAVIN1 LRP2 PAQR8 AGBL3 CLYBL TEX2 CPB2 LRPAP1 GGT1 SAMD4A ZCCHC24 SERPINA4 RTN1 MPC2 HCFC2 ATP2C2 NEU1 PPIC DENND3 CD9 NIN INHBA NQO1 IGF2 SGIP1 MORC4 CFD FABP3 RRAGD ASGR2 MATN2 GNG13 PIGU OVGP1 ACHE PNP PGK1 NID1 TXNRD3 GP2 ABHD3 SNX2 ZNF703 CRYAB RAB6B PGF HOXA5 TMEM54 ELFN1 SLC39A4 CLDN4 CDH11 H4C11 RNPEP NECAB1 PFKFB4 LRRC61 HIVEP3 RAB37 RBKS DOP1B RBPMS CFC1 USH1C ABCD3 LRATD1 HIVEP2 LYPD1 CMBL CDV3 SMAD9 CORO1A SERPING1 TJP3 GLS INKA2 DOCK5 PLIN2 GTF2B RAB40B AQP10 IL6R IGFBP6 KHK GALNT2 ARHGEF10L ACTA2 ADAM8 SH3YL1 TDO2 SVIP PRPS2 EPO N4BP2L1 RNASE4 PGPEP1 CST5 PUS7L CPQ ST6GALNAC3 GBE1 ISX TM4SF5 HEPH TMBIM4 MANSC1 TM2D3 PDIA5 STK17B SLC8A1 JUNB PRADC1 POGLUT2 TCN1 CCDC80 STOM SPP1 PEX11G NR1H4 PLAAT3 SQOR SLC22A5 IRS1 AMN PHLDB3 ETV2 GSTK1 FBLN5 AKR1C3 ITGB4 MAPK4 BKGD LOX CD247 PVR ZFP36L2 OSR2 SEMA4G CYP2U1 GLDC UGT8 ARRDC4 NTRK2 HMGCR CHPF LASP1NB PON2 FAM13A TUFT1 CDC50B SHFL HPX UGT2B7 VAT1L NDRG2 RNASET2 LCAT UBASH3B SLC30A1 BMP1 GCNT3 SOX6 CASP7 DSE DYNLT3 RARRES2 ARID5A JAK1 STARD10 TC2N GJA4 AGTR1 GSTA4 ZDHHC14 COL11A2 RASGRF2 LCN15 INKA1 NKX6-2 CA4 EFNA1 ST14 SORD PGCKA1 BAMBI INHA PRKCA MN1 MYH14 NKAIN4 CXXC4 ACE S100A4 CXCL6 TMC4 NR5A2 HS3ST1 CAT SLC35G2 EPHA7 BDNF SLC6A4 HMGCL FAM162B TMEM225B STXBP5 CRISPLD1 TMEM74B SEMA6A RFX6 HKDC1 SLC17A5 LRP11 SPTSSB ALDH7A1 HIBCH OGFRL1 RAB3A RGN TGFBI TMEM64 ATP8B1 LYST UBE2L6 ABCC3 LGMN DNER NRGN TNFRSF12A CEBPA GPD1L PRSS35 MT-ND4L FAM241A MAF MMAA ST3GAL6 FLRT3 PLK2 LOXL3 VSNL1 HAUS4 CDH17 RAB11FIP1 DEPTOR H2AC6 PLCL1 GNRH2 C8orf34 HLA-DPA1 WNK2 RASD1 AHR ADORA2B CTSA EPB41L1 PHLDB1 GC RAMP1 HOXA3 PODXL2 UPK1B GALM DDOST CST2 KRT23 MPV17L RBMS3 ANXA8L1 PLEKHH2 FGF18 QSOX1 AKR1D1 FRAS1 HNF1B TRIM21 CAV2 PIGK SPON1 SIL1 PRNP SOAT2 SIX2 CDS1 RHOB ARL4C PWWP3B FRMD4A CREB3L3 H3C10 SDHA GLB1L2 GFRA1 ATP7A PDE1C MT1X RRAS SNCG RTL5 BCL11A CCDC198 MARCHF2 SDSL MBNL1 ARHGAP6 CYB5R1 THBS1 TBC1D8 HACL2 SERPINB8 PRTG CTSB GLUD2 PROM1 IFIT5 CCNE1 ANGEL1 GATA2 PDGFC FGFR4 HM13 TRNP1 LTB GSTM4 ACSF2 GDF15 HSPA1B TAFA4 P4HA2 KRT15 LFNG PHF24 SELENOM EPS8L2 SSBP2 GALNT3 ANGPT1 ITPKA BEND7 AXL SGK2 MISO1 SPHK1 B3GNT9 PIGZ SH3TC1 UPK1A LACC1 LAMA1 PHYH SRPRB PHLDA2 EXOC3L4 SLC6A19 CXCL12 SMTNL2 SAT1 PBX1 PLP2 DUSP11 ITIH2 RCN3 NT5M DCDC2 IGFBP2 NLGN3 DPEP1 SULT2A1 SUSD3 GRN C1GALT1C1 TSEN34 CD59 PREP TFPI2 INA INSIG2 CYP2E1 FSTL3 CNTN4 ADAMTS16 PLS1 HNF4G HES1 ERLN CFAP91 SAP30 FBLN7 ARSA KNG1 PTGIS FRMD4B ANKRD29 EPHX2 RCAN1 SLC6A14 ITPR3 ALB SLC41A2 DOCK9 AGT STEAP1 PARP9 PFKFB3 FGFR3 PCSK6 TSHZ1 FILIP1L GPR153 ADGRA2 SERPINI1 SUSD1 PLEKHA4 F10 LIPG PLEKHA2 NOX4 PIWIL2 TACC1 CRYM DCX GRB7 LTBP3 ACOT13 TSPAN7 ECI2 COMT TTC39C CRTAC1 LAMB2 CNTN3 PHLDA1 GPR160 HSPG2 LRRC4C CYP26B1 PRCP DUSP1 S100A6 OTUD1 AQP3 ETHE1 TIFA TBX3 ID4 ETNK2 GAS2L3 TENT5A RBP7 H2BC11 SAMHD1 IMPDH2 TTYH1 IFI6 BTG3 CLEC11A ABAT FXYD2 AREG ARHGDIB PDE5A SGK1 AFP CD58 FAM107B RAB31 CXCL1 SLC25A1 BTD HEXB ACAT1 SKAP2 ACADS TUBB8 TCEAL1 APOB PCDH17 PCDH9 F2 GLIS3 SDC1 UXS1 ACTG2 MPZ NUP62CL CMTM8 TM4SF18 SRI ARHGAP8 SULT1C4 CCDC74B EXPH5 JAM2 MICAL2 IL2RG COMMD3 RNF207 ELOVL4 S100P NOL4 CARD10 HESX1 DLK1 SERPINF1 ASPH GALNT7 PXDC1 ADAMTS6 SMPDL3B SLC25A20 APOL2 NFKB1 CPNE1 HLA-A PDE3B MRPS28 OTULINL IGSF1 SH2B2 SCPEP1 PLG CRB2 COL4A5 RNF149 ITPRID2 DKK1 H2AC8 LIPC ABHD14B LRCH2 TIMP3 LGALS14 RGS2 FAM114A1 NNMT PBK GLTPD2 ATP10D GADD45B CCL15 CYP39A1 ZC3H12A AKAP1 SF3A2 SIAH2 GRB14 PRSS12 ABCG2 DTX3L CTSO PRAF2 LMO7 DUSP2 FAM3B CAV1 NUDT9 ANXA13 COPZ2 FLNC THSD7A C4orf33 DENND1C FAAH2 HOXB2 CLDN3 CDH1 ENDOD1 AGA PLCG2 NEURL3 VCAM1 CCN2 ERICH5 ZNF385A SPESP1 FHL1 TRAP1 KISS1R SNCAIP TMEM187 SGF29 RALYL NR2F1 SH2D4A SORBS2 NRK HPDL ADAM15 SERPINE1 SLC35A1 CUBN FOSB NDUFS2 NAT1 LDOC1 SCUBE3 ITM2B LOXL4 NABP1 MBNL2 HLA-B CPXM1 HYI P4HTM MPZL2 IL11RA NFKBIZ PDK4 IDH2 ENDOG METRN TSPAN15 SMARCA2 PRSS22 TIMP1 AUH HNMT ZP3 AGR2 ASAP2 EPDR1 HSPA4L CFC1B ZMAT3 TCEA3 HSPA2 CCDC61 CLIC6 AHSG DCTPP1 FABP1 F12 NR0B2 SAAL1 PLPP3 PLEKHG4B TGFB2 NPAS2 ERP27 ESPN MAP1A LPAR6 DNAJC22 MAGED2 FGA MAOB CTNND2 SOX9 STEAP2 TPGS1 AFF2 FRMD6 IGSF8 AFAP1L1 HSD17B2 PSAP TMEM14A ALKAL1 FBXO4 CBR1 PLA2G12B LRRC26 ELOVL1 NAALAD2 CDKN1A LGALS8 PROC ROBO2 SEL1L3 FURIN NDN SLC43A1 PCED1B SMPDL3A SLIT3 TDP2 PRR15 CEACAM1 DHRS3 FKBP10 TMPRSS2 ADAMTSL4
Column: EMS151900-supplement-Extended_Data_Figure_5_Source_Data.xlsx-CLC_D9_DEG-Logfold_change_threshold_1_0

Genes (836): SOX21 ATPAF2 CEP15 EEA1 INPP4A S100Z ANTXR1 NPL BSPRY TAFA2 TMEM63A RAP2B CER1 SEMA5A NOG ZIC2 COL9A3 TTN GABRB3 SSTR2 L1TD1 NPHP1 WARS1 HLA-DRB1 FXYD6 MIS18BP1 KIF1A SGO1 CTSV DHX16 FGF8 CAVIN3 SLC7A5 EPHB3 ETNPPL MYO10 LRRIQ1 OSBPL6 KIZ PDZRN3 SACM1L GLI3 SLC46A3 AP1S2 ELL2 BHLHE22 UNC50 PRDM1 ZNF121 SPRY4 NRCAM RBIS VEGFA NTN4 C1orf21 CPS1 DOCK8 CST4 FZD8 BMP2 CFLAR CDCA7 PLXNA4 ARHGAP40 SH3BGR FERMT2 KIF27 APC SKIDA1 GLMN NUP155 NFASC INTU TMTC1 ANKRD36B CLSPN PLXNA1 TAL2 TRIB3 LHX1 PRLR ARAP3 GSC PHACTR1 DAB1 RASL10B TRIM6 GPC4 LRRC2 ZCCHC17 MARCHF8 WSCD1 MIXL1 AGO2 PNPLA3 ENPEP PPP1R3B NEXN ABCC4 MEX3A MOK GAL RIMKLA TUNAR LONRF1 CENPF CHMP4C MNX1 QPCT ANKS1B MPPED2 MAP3K8 CCDC81 TAF4B MSMB LRRC34 KNL1 RCOR2 TNNC1 ZNF397 DGKH ADM2 MANEA DOK5 FGD6 PHF14 HIF3A NEK11 UBAP2 LDLRAD3 FLVCR2 FMO5 CAPN13 FMN2 EML2 ZNF385D ZNF677 GLT1D1 ITPRID1 SLC1A1 RGMA CCDC170 ENC1 IFI16 KYNU SHISA2 ACOX3 IWS1 PTGR1 GUCA2A SERHL2 AMMECR1 PRICKLE1 ST6GAL2 ADGRG7 LRRIQ3 NBL1 TIGD4 SPRED1 PAPSS2 PPP1R1C SALL4 IGFL3 RCAN3 ETS2 GPM6B SHISAL2A B3GNT2 CAMKMT CXCR4 CA11 CELF2 ZNF48 CCKBR PREX1 PRAG1 PARP6 USP51 BFSP1 STRN3 SYT17 LRRC3 PIK3CB ANKRD11 NUAK1 LRRTM1 NFKBIA FANCB TVP23C ENSA FST PLSCR1 GNAZ ELMO1 NUDT4 MB NAMPT TCF7L1 PTGES3L CCDC102B BRCA2 GALNT13 ADAM19 SPC24 CCDC18 MSR1 GAB2 VCF2 FEZ1 CEP70 LOXL2 CLVS2 PIP5K1B FZD7 KHDRBS2 ACSL1 ANK2 CHD1L NODAL PMP22 JCAD ZNF585A SAMD15 ITPKB OXTR OSBP2 ZNF429 HHIP GMPR BST2 MEX3B AKAP13 SLITRK2 RRP9 FOXH1 SPATA6 NOS2 PAQR4 SMIM15 ZNF528 ANKRD36C PNMA2 KCP ZNF626 ZNF682 KIF11 JPH1 ZNF559 REEP2 ADGRV1 ST6GALNAC2 TLCD3B ARHGAP42 MAP1B GNG2 ZNF181 SHISAL2B FBXO5 PPARGC1A TMEM132B TRPS1 SHISA9 CEP162 DERL3 TRPC4 GRIN2B SSX5 SERINC5 BBX ELAVL4 WDR86 ZNF649 FREM1 CRABP2 IGFBP5 TBL1XR1 TLN2 ZNF101 CHN2 TRMT44 C1GALT1 KRAS STEAP1B TRIL PAX6 NUDT10 LARP7 GAN CWC22 TSLIG1 FUT2 WNK3 TTC39B TCHP DIO3 TOMM20 RAB17 RIPK2 PIERCE2 ZNF814 ISL1 RNF122 MADCAM1 GLI2 TRPM2 KIAA0040 SLC1A4 PODXL TM6SF1 RASSF3 CHCHD2 PMAIP1 MNS1 SALL1 NOS1AP PRSS2 DLGAP1 ERO1B SPRR3 ATAD5 NXN S1PR2 IL18R1 GPLD1 SLC37A1 MSI1 MAP3K12 SLC2A14 NCR1 TCP11L1 AUNIP KLHL23 LYAR MME UCP2 MORN2 ZNF708 ZBTB21 PTCH1 TP53I11 SLC7A11 ZNF667 CALB1 DSEL WDR31 ZNF385B KCNG1 ZC3HAV1 SEMA3A SPINK5 NSMCE3 S1PR3 MYADM NNAT ZCCHC18 PTPN13 C13orf42 FBXL16 DMRTA2 PRKAB2 LEFTY1 SOX17 PALLD ANKDD1A MTUS2 RIPPLY3 PAQR5 REP15 LMX1A CD40 KLF7 ACTA1 SH3GL3 ARHGEF15 FAM234B NLRP2 NEXMIF SERPINE2 C8orf88 CASP8AP2 IQCH ZDHHC2 PAMR1 CNNM1 LRRC8B SOX10 CDH8 NRP2 ZNF680 MAP3K13 AGL SLC25A13 MYL4 GABBR2 PIK3R5 TOGARAM2 GPATCH1 ZNF669 ZNF730 SRARP TAC4 VASP DAAM1 ZFP69B C1orf54 CDCA5 TRPA1 PSIP1 CRIPTO PORCN HELLS PKP2 RIMS2 ZNF462 L3MBTL3 MAML3 DRC11 FAM222A SYT10 DYNC2H1 USP2 FYB2 GLCE ZNF564 RASGRP1 IRX3 RGS8 RBM24 RGS5 PREX2 CCDC71L SOX11 IL17RD NEBL GCNT1 NIBAN1 SLC35A3 DLC1 CDKN1B AUTS2 SLC38A5 RSPH1 PLAC9 JAZF1 SOX15 CHAC1 SMAP1 ZGRF1 EPS8L1 SLC5A9 SLCO3A1 BACH2 VRTN CAMK1D SLC13A3 PLSCR2 LRRC4 LZTS1 LMX1B PTPRT TET1 KCNK12 LAMP3 LRRC75A PLXNA2 C8orf48 FAM13C VWF CPLX1 ST8SIA1 DTWD2 MTSS1 EYA2 TPK1 ZNF630 PPP1R9A TUT4 CHST11 ANP32E GALNT17 ZNF248 EFCAB14 ITGA9 MXRA5 MYCT1 TMEM14B PMEPA1 CTTNBP2 TRIB1 CXCL14 TEAD2 APOLD1 NEK5 DBF4B OLFM1 ZNF610 PRPH2 WDR76 RASA2 LCA5L BCL11B CCDC152 EOMES SYNE2 SLC35F3 ADCY2 GATA3 ANGPT2 ACR GADD45G AOX1 NTN1 CCDC171 DDIT4L SLC35E4 RARB AKNA HMMR ETV5 ZNF506 DIAPH2 CEP135 APEX2 ERI1 WFDC2 NBPF20 RFPL2 NR0B1 GPSM2 ZC3H4 STK33 ACVR2A LRIG3 ADAMTS18 NBPF26 GPR162 HOMER2 ICOSLG FOXJ1 YPEL1 WWOX CFAP53 IGSF21 TYRO3 CEP19 ERICH2 TAF9B FHOD1 DPPA4 MKI67 DSCAM EPHB6 VIPR2 TNS2 PLPP4 COL1A2 RFESD RPS6KA5 FGF17 FICD VLDLR ARFGEF3 EDA CALCR MCCC1 N4BP3 RXRG XYLT2 CNTNAP2 SLC5A3 PCDH7 SHH CACNG8 SLC39A8 PCDH10 CST1 MDN1 MAFB CFAP46 FAM184A TRIM36 SAMD3 CLMP INHBE FOXC1 PHACTR2 AP3B2 LIX1L CGNL1 TCTN2 CCDC141 ZNF737 DUSP10 NUDT15 FAM161A FAM78B LRRC7 TNNI3 RPRM ELOVL2 EMB MCM10 RNF215 TCEAL2 USF1 RAPGEF5 ANKAR GNG11 HK2 DYNLT2 SAMD14 MCF2L2 FAM167A ATOSB USB1 RUMY4 MRAP2 SATB1 TANGO6 AJAP1 ST8SIA4 HSD11B2 UNC79 STK26 PRSS1 BMPER RGMB AIF1L LNP1 PELI1 IRX2 SOCS3 TMEM100 MSH6 CLDN11 PCTP MICU3 POU6F2 MCM8 ACKR3 OTX2 ARHGAP28 UNC93A SLC25A29 EPSTI1 ADAM12 CD80 SMG6 ZNF521 DDIT3 ZBTB8A ERBB4 TUBB2A TMEM121B TMEM200C FGF12 RNF8 COL5A2 NHLH2 FRY HS6ST1 CEP295 MEGF10 GPR37 KCNH8 ZNF724 RASL12 FUT8 SIX3 DUSP4 LRATD2 SLC34A2 ACAP2 ITLN2 COL4A4 ANKRD36 MYLIP PPFIBP1 NLGN4X BCL7C MYL7 SPOCK1 ATF5 IL1R1 MARCHF11 ASB5 ZNF30 NPM3 CPEB1 DYNC1I1 LRRN1 KCNN1 CIT LGR5 SLC35F1 RHEBL1 JAKMIP1 GFPT2 USP1 SERINC3 CRPPA SAXO2 JAKMIP3 STC1 FUT1 CECR2 SEMA3E APOBEC3G DIAPH3 NR3C1 MYOCD TSPAN12 DENND2B CWC27 KLF8 KIT RHOBTB3 HMGB3 ZCWPW1 PPP1R16B EFNA5 SORCS1 NDRG4 ZNF454 TRDN SLC71A2 MYORG MAPK10 C20orf204 AXIN2 P3H2 MTUS1 CRMP1 CLN8 ITPRIP PUM3 ABCG1 CFAP95 PKIG FZD5 RUNX1T1 FOXP2 GRPR FAM20A LEFTY2 PRR5L PCDHGA10 IFITM1 PLCXD3 PCSK9 STMN2 PLPP1 GRAMD1B SSX2IP NALF2 MYOZ3 TAFA5 NFATC1 FKBP5 RPS6KL1 LRIG1 KIF5A GREB1 LRP12 APOBEC3D COL8A1 ZNF608 GID4 PIMREG NBPF12 VANGL1 HAS2 TCEAL7 SEMA6D LMNB2 HLX DUSP18 ZMAT1 GTSE1 MAGI3 METTL5 PCDH1 GLIPR2 SYNC TNFSF14 NPIPB5 MIS12 LMLN FAM124A ZIC3 TNNT1 PDZD8 ZNF573 PSMC3IP CD34 CDK11A H1-5 ZNF660 COLEC12 SPOCK3 RNF152 ROR2 LHFPL2 USP18 SFRP1 NRG1 CDCA8 MAMDC2 PLAUR LRRCC1 IGSF10 CCL2 RGS6 LBH PRKCQ RBM11 ARL4D KCNJ3 IL34 COL4A3 CNTN1 PPM1N SERPINB9 EHHADH RNF125 GRM3 SEMA5B RNF130 TMPRSS11E CELF4 PYCR2 PRR11 EGF GDPD1 CCK RNF41
Column: EMS151900-supplement-Extended_Data_Figure_5_Source_Data.xlsx-CLC_D9_DEG-Logfold_change_threshold_1_0_1

Genes (1309): CTNND2 ZDHHC2 PDE8A WSCD1 UBASH3B PRDM16 RBP4 UNC50 NHS TMEM139 IFT88 CASZ1 CACNG8 MANSC1 NBPF19 PAQR8 KNL1 MAMDC2 ANKRD26 TCTN2 VWA1 PPP1R9A DEPDC7 APOA4 CEP162 MEX3B TUNAR TMOD1 SSTR2 RARB LMX1B NCF2 AMBP KCNK12 TACC1 HLA-A NOL4 MRPL16 FLT1 HAUS7 PON2 RSPH1 DNAAF4 SH3BGR C2CD4C VWF DUSP1 IRS2 SEL1L3 GJA4 QPCT APOM H1-5 CLDN11 SPRY1 PROX1 CXCL14 SNX25 SAMD5 PCDHB2 LAPTM4B EXO1 ENPP4 CBX4 CCDC30 PPARG TLE1 SEMA5B SASH1 SLC38A4 PEX3 CCKBR PTOV1 ITPKB RNF125 SLC6A19 LPAR1 SERPINA5 CCDC18 MTERF3 ARHGAP29 MTUS1 ZEB1 NTRK2 SMOC2 SORCS1 SERPINA1 APC LEFTY1 ZBTB8A MAFF ATP8B1 NCALD GCNT1 NRG1 CARD11 OPN3 MIS18BP1 FZD8 SLC34A2 NKX6-2 ZNF248 RGS3 STXBP5 CYP2B6 CCL15 CLDN18 ZBED6 LGALS3BP CDH8 TMEM132B TTK TFF3 ANXA13 B3GALT4 TTC32 MYADM CLSPN NOS2 URAD TNFSF14 TSPAN12 ONECUT2 KLF10 MAML3 POU2AF3 LOXL2 DEFB1 ZMYM5 FBN1 AHI1 IGFBP7 PLXDC2 RIPK2 SHISA2 CDH11 PCDH1 SNAP25 MFSD6 TNFRSF12A FERMT2 CPQ HLA-B VANGL1 SYNE1 INPP1 NRK CPAP SLC16A4 KCTD1 SKAP2 HOXA5 DZIP1L ITIH2 STAP2 ENC1 SCN9A HOXB3 EDNRB PAK3 TRMT11 POC5 TIMP3 ELF3 CLU REN BGN PDE4D ASPM SIL1 IGF2 MORC4 CP CCSAP UPK1B CDKN2A CYB5R2 NUF2 CEP112 EDN1 SAP30 GPX7 SERPINB6 HSPA2 ACOX3 MTFR2 PRR11 CALCR DLGAP5 C3 SLC35A3 GSTM3 RFC4 PLOD2 TVP23C IFITM3 RDH12 ITM2A ETV1 PIGT ARL13B ACADVL ANKDD1A SERPINB9 KIFC3 ARSA SPC25 INHA CEACAM6 CENPF SDC2 UNC93A CFAP46 UGGT2 CAPN13 SPESP1 LRP12 GALNT3 FOXC1 OSTF1 DGKH TFF2 KCNJ3 GPM6B CXCL2 EZH2 TLCD4 DHRS7 LEMD1 ZNF669 NALF2 C5orf63 SLC30A10 USH1C HES6 TFPI2 C8orf34 ACTG2 UFL1 MAP1B CCDC152 NRG3 S100Z FBXO5 SULT1A1 ATF3 SMIM14 SLC44A3 KIF15 DENND3 PLP2 NDN PLAGL1 MATN2 ST8SIA4 CLGN SH2B2 INSR BEX4 GATM PRKCQ SSBP2 SFMBT1 CCL2 ONECUT3 RPRM NBPF12 KIF23 INHBE NANOS3 CXCL8 ITGA1 VASN CAPG GNRH2 DUSP4 NTN1 CALB2 MAML2 PPFIBP1 CNTN1 NPW ADAMTS18 SOX21 MTUS2 GSDMD GTSE1 INCENP PDK4 CCP110 POMC PDX1 ISX SORT1 DACH1 CRMP1 TNNC1 COL9A3 SERPINE1 KIF14 TUBB8 FAM111B VSIR OPTN MANEA TCIM DHX16 NNMT SFTA2 DUOX1 HAUS4 CXCL16 GRIN2B PRIM1 GABBR2 RIMS2 ST6GAL2 DIAPH3 GLIPR1 IFT56 NGF SFRP5 ACTA1 FREM1 ANKRD36B PROC OSCP1 SLC16A3 AREG LCA5 LCN15 ASGR2 TFF1 POC1B SAAL1 TMTC1 CDCA7L PGCKA1 NDUFAF1 SRR MNS1 BCAM SKIL HBP1 SAXO2 PSMC2 ANKAR SAMD4A PPIL6 IGFBP3 CGA LMF1 RBIS IRX3 CD40 CPB2 SRD5A3 PLPP1 FHL1 CYP26B1 LEFTY2 CWC22 MICA GOLGA6L9 ZNF630 TMEM178A ERICH2 ERI1 A2M SAMD3 CCN2 CCDC198 SMN2 ARHGEF28 CGNL1 SPOCK3 PNMA2 DECR1 WDR54 FIG4 RAB3C TGFB1I1 CDK1 ETV4 SGO1 MSRB3 RNASET2 ARHGAP40 CREB5 ZNF585A FBLIM1 PIERCE2 NNAT ADGRF4 CDC25C DPYSL5 SCLT1 MANF CDS1 PIP4P2 SERINC5 MASP1 LRRC75A ZNF470 DRC11 AGT CTSC PIEZO2 FZD5 L1TD1 TCEAL8 OSBP2 FAXDC2 ISYNA1 NPAS2 COCH GALNT17 STAT4 GAS2L3 BCAS2 INPP4A LRP10 ZNF846 FMO5 KRABD2 ANGPTL4 ANKRD36 TNFAIP2 APOC3 MXRA5 MCF2L2 GSC DDIT4 CLDN4 NPNT RGMA ANKRD37 NFKBIZ PLSCR1 NUDT6 NAT8 C14orf132 CST2 MAN1A1 RELB TGM2 RAP1GAP2 ANXA4 PTGES3L GFRA1 ADGRG7 C6orf141 PCED1B ZNF595 GMPR CCDC81 SULT1E1 KIF20B TMEM100 RTKN2 H1-2 PDGFA GAREM1 SPOCK1 AFAP1L1 HOXB7 PCM1 RTN4R MISP ANKZF1 AGA CEP135 TGFBI ENDOG SERPINI1 SLC49A4 PDPN OVGP1 TSPAN2 FAM20A BACH2 ELAVL4 NBPF20 GFPT2 RASA2 DIO3 PIBF1 MYH14 ANGPT2 ACYP2 IFNGR1 AURKB NEBL TMBIM4 STAT3 HM13 PELI2 ZC2HC1A PIK3IP1 NCAPG2 PALLD RIMKLA LYST CCDC50 C5 SQOR H2BC11 NDFIP2 RASSF9 GORAB NFIB PPFIA4 HSP90B1 NPIPB5 NCAPG CSRP1 STEAP1B SMN1 CCNE2 MCCC1 STC1 HNMT KISS1R RCOR2 RBM11 CAVIN3 LRRTM1 ZNF226 ACKR3 SSUH2 HSD17B2 LGI4 SORBS1 PDE3A TM4SF4 MIXL1 TUSC3 CCDC191 CASP4 ADAM28 GDF15 CAMKMT GPSM3 CDC42EP1 GUCY1A2 MOK LIX1L MNX1 DSCAM RASEF KNG1 TTC6 ABCC3 CHAC1 PTPRT HADHB SNAPC1 IL1RAPL1 COL5A2 LRP11 AJAP1 ARSD APOLD1 MYC TRNP1 ITGB6 ZFP69B BHLHE40 TCP11L1 LCTL TANC1 MAPK13 NOS1AP ADAMTSL4 CENPE CNTN4 NPL FAM229B ACOT2 ITGA2 FXYD1 COL9A2 MN1 TRIB3 GEMIN8 PLEKHG4B CNTNAP2 IER2 XRCC2 VAMP5 GPLD1 CRIPTO SIX2 NUDT9 PMEPA1 COL1A2 CENPK NBPF14 LCOR FOSB DACT2 ARHGEF15 TAF1A LMBRD1 STXBP6 ETV5 CCNG2 GALNT18 TUBA4A SGO2 CYP3A5 H1-4 GAST SMAP2 ADCY2 SLC39A6 CEP55 CD58 NFASC DAD1 FICD DYRK4 GDPD1 TBC1D8B HJURP CNTRL CXCL12 IFT74 IL18R1 OXTR MCM10 BMERB1 LCA5L HGD IFNAR1 LYPD1 CLTRN BKGD NTN4 ERLN CENPU FXYD2 STC2 ZNF730 FBLN7 POFUT4 SEMA3E ZNF724 MSR1 ITPRIP GID4 EGF SOX10 SALL4 TAF1B TTYH1 ORMDL2 CTSB ANKRD1 H2AC6 ETS2 CDCA2 ERO1B CPM FBXO16 SOX6 CIMAP1B NBPF26 PFKFB3 APOBEC3G TRDN CCK GTF2B HRK CDCA7 SPON1 SERPING1 B2M TSPAN31 IFT122 MME MYL12A ABHD3 PMP22 MYL3 WFDC2 CDX2 PANK4 GCC2 CCDC171 COL8A1 ELMO1 ZNF563 CCDC88A LOX AFP BEX2 MTSS1 ACSM3 XRCC4 CADM4 CXCR4 SUSD4 CCNH MRPL39 PERP SATB1 QSOX1 HBD MT1F LRRC3 DIAPH2 IER3 PDIA3 CALB1 HOXA1 CHST11 ACR IFT81 CMTM8 ARG2 SERPINB1 ADAMTS16 REC8 HOXA3 RGS8 RNF152 AMIGO2 ZG16 LMCD1 SERPINA11 CTSE CHKB ZIC3 SCUBE3 BBS2 STAR IL32 TM6SF1 CCN1 SMYD3 SLC35G2 P4HA2 RASGRP1 LDHA AGR3 ATPAF2 CENPC CXCL1 MYOCD JAZF1 SERINC3 SIM1 PYCR2 P2RX4 MYEF2 A1CF AMN1 ZNF675 DAAM1 ERP27 TCTN1 INKA1 ZNF667 PHLDA2 DEPDC1 TRIM8 SLC5A9 GRPR PDIA5 LRIG1 TM9SF1 KIRREL1 GPC4 VIPR2 TMEM44 CCDC82 GNAI1 PRSS1 CFLAR POLD4 LYZ SMC2 ITGA3 KLF7 NOMO1 MMP1 GAL CFC1 LRRC2 GLMN IGSF23 TSLIG1 IFITM1 FANCB LOXL4 CFAP53 DKK1 NBL1 TMCC3 AK9 EXOSC9 ARSL B3GNT8 HEXB NTS KIZ PLCXD3 SPOCK2 CYP26A1 EMC3 BUB1 HHIP LURAP1L SLFN13 IFITM2 CDK11A PRC1 MORN2 H2BC5 CCPG1 RGMB PARP6 SERPINB8 NR0B1 FUCA2 JAG1 SEMA5A FAM184A SGCE MBNL2 PIK3AP1 MMP10 LTB CHCHD2 PLAUR JUNB MMP11 FEZ1 IRF9 SOX9 HOXB2 LRRC7 CFC1B RXRG CTBS CLRN3 PHACTR1 RGCC HHEX C2CD4B SMC5 TAL2 PGBD2 FRG1 PLEKHA2 EGLN3 SULT1C2 UGT2A3 H2AC20 PAH LEO1 H3C10 CAMK1D CCND1 FMN2 GGH NRP2 TESC FAM227B GPSM2 BLM CEBPD SLC19A3 S1PR3 GNAZ ACTA2 TMPRSS11E POGLUT2 NUAK2 ITGAV CNNM1 ARHGAP28 CTSH KLHDC8B FGF8 SHH FAM167A PARP8 GC C21orf58 SLF1 CD7 PDGFC TEX30 MYL7 CLDN23 JCAD GPRIN3 UCP2 SULT1A2 TIAM1 SKIDA1 PRR15L SYCP2L CCNB2 ZNF483 FGGY KIF27 CTU1 USP44 TCEAL9 MEIS2 UGT2B11 SHISAL2B FAM124A NIBAN1 DAPK2 FOXP2 LGR5 SERPINA6 ZNG1B COMT IDUA ZNF454 MSH6 P3H2 LHX1 GPR143 LRP5 PLGRKT EMB MYCT1 C2CD4A CAVIN1 DUSP10 CERCAM KCNH8 SLC15A4 CLIC6 CER1 ZBTB38 FOS RDM1 SULT1C4 CD59 TINAGL1 TMC5 TMEM59 F5 DPPA4 NR0B2 ALB LPAR6 PGBD5 TMEM45A IGSF8 PIGZ PREX2 GLIS3 THBS1 RAB38 TMEM63A SPTSSB JAK1 PAX6 DMRTA2 NES CEP70 B3GAT1 JAKMIP3 NDC80 RAMP1 PMAIP1 CEP295 PTGER4 BSPRY UXS1 FABP1 CDC45 RRAS PLXNA2 TTLL7 ELK3 RAPGEF5 COL11A1 NUCB2 BHLHE22 NPHP1 EMP3 HSPA4L TAGLN CWC27 DSEL TF SEC11C F10 SPRY4 GGT1 EEPD1 LRATD1 DPF3 TCEAL5 SLC1A4 SPRY2 ING3 MPZ KCNG1 NDRG4 CPE FGF12 PSENEN F2 TLE6 MBNL1 TMLHE CNR1 C13orf42 SCCPDH CDKN2B TNS2 KLF3 PSIP1 NFKBIA TFPI HEY1 GMNN TMEM59L RIBC2 TGFB1 SLCO3A1 POLQ NODAL NR5A2 DBF4B TSPAN8 TTC39B ATAD2 IKBIP PTGIS GLT1D1 SLC4A4 CLSTN2 AKAP7 SMOC1 FAM110C TPGS1 DIPK1A GUSB ZNF521 DUSP6 ACTC1 AGTR1 MLLT3 ADCY5 HIVEP3 COL9A1 BRCA2 CASP10 ONECUT1 DDX59 RAB32 RND3 ITGA9 UPK1A LRIG3 NEXMIF JAKMIP1 S100P SDCBP2 SDK1 MYEOV SMTN CPXM1 KRTCAP2 CLDN1 AKR1C3 OSGEPL1 RAD51AP1 SNCAIP TRMT44 TLE4 TPST1 LAMB2 CEACAM1 FYB2 SERHL2 TENT5A PLAC8 SIX4 HMMR ARFGEF3 AP3B2 PDE11A ITGA11 ASB5 PDK1 PLPP4 OTULINL BNIP3L TEX9 ITPRID1 PCNA SMC3 RNASE4 BUB1B FKBP5 FOXJ1 NFATC1 FGF18 SOBP CHST15 ATAD5 IL1RAP ZMAT1 ASMTL GP2 GINM1 C1QTNF4 PIM1 ARL14 EPHA2 GABRB3 PBK POLR3GL EYA2 EGFR LGALS14 ARHGAP11B IFI16 SYT17 SEPTIN6 PLXNA4 RHEBL1 ZNF559 VASP SCGN FKBP7 C19orf33 WDR86 EMC2 CD3D GPR37 KIF2C LARP7 SPHK1 TNFSF15 MSMB SLC6A14 GLI2 DCDC2 ADGRG6 APLP1 MAOB GPC6 DAB1 SPINK5 HLX C1GALT1C1 NXN DOCK8 TM4SF1 ZNF429 MICU3 TCN1 RAB17 ECT2 RGS1 MCUB CXCL6 C1GALT1 CAPN8 MAP1LC3B2 PLEKHB1 PRDM1 FCGRT BICC1 HES1 VTN EOMES GSTT2B ZNF608 LBH ZNF287 SFRP4 TDRD12 CNTNAP3B HLA-C PIK3R5 VLDLR TUBB2A NR1H4 CDH17 ESPN PDGFRL MARCHF11 SPINK1 ANKRD36C COL6A2 CST5 SEMA3A TRPA1 HS6ST1 NXPH4 ZNF93 RTN1 CD34 PALMD SEMA3C RAD54B SPRED1 ORAI3 ANKS1B CLMP NEFM CYP27A1 MEGF10 AGR2 MCM6 KIF13B NCR1 NT5E ZNF350 HSD17B11 ZDBF2 KNSTRN MAFB LIPC RUNX1T1 TVP23B OLFM1 SYT10 MPZL2 PLD1 LDLRAD4 NHERF2 ERBB4 DCX ERICH5 LGALS8 RGS6 BLVRA ARID5B FXYD3 MARCHF3 PRAG1 PLIN2 RPGR PDLIM5 ADGRV1 CRTAC1 SFRP1 LGMN SGMS2 AQP10 INSIG2 IFI6 DYNC1I1 ELAPOR2 HIVEP2 EPS8 DPP10 ZNF680 LSAMP IL2RG MND1 PPP1R16B CKAP2L FAM149A POLG2 SLC37A1 FGF17 ANKH VRTN NEDD9 ARSI HAS2 SH3PXD2A ST8SIA3 ABCG1 KNTC1 PDLIM3 COL4A4 HPX DENND2D PLSCR2 WWOX JADE1 CIP2A BAALC CNN1 LAMP2 ZNF626 NECAB1 LRRIQ1 SLC13A3 SERPINA4 UNC79 LGALS3 CYP2E1 ZNF37A ZIC2 EMC7 NUP62CL CD80 ITM2B LRRC26 CFAP96 PRSS2
Column: EMS151900-supplement-Extended_Data_Figure_5_Source_Data.xlsx-CLC_D12_DEG-Logfold_change_threshold_1_0

Genes (362): IRAK4 COMTD1 SLC7A2 ZCCHC24 TBX3 NDRG1 PNMA3 PCYT2 B4GALNT3 GPX2 CDH13 ARL4C MICAL1 ANXA2R CLMB AMD1 ARL15 TAFA4 AFF2 IMPA2 SESN3 PNPT1 TFAP2C CFTR CCDC74B NLGN3 CORO1A KCNJ13 PCDH17 CDKN1C SLC7A7 PARM1 ADAMTS19 RBMS3 COL19A1 NAB2 PCP4 IHH LIFR ADAMTS1 EPHA7 CENPA SMLR1 SYNE3 NRIP3 PABIR3 SLN TMEM35A SMAD9 CYYR1 DAG1 ZNF765 PGA5 GNG13 SPARC MEF2C TRIM17 SLC1A3 TMEM150C RBM47 PALM3 YBX2 NPY ABAT FZD4 PRODH2 PNMA6A TNFRSF19 HS3ST1 CAT FAM151A BAMBI DNASE1L2 CYP4X1 MB SLC30A8 NRGN AMOT GPR176 GNB4 MCRIP2 BMP6 RPP25 DENND2C EXPH5 DUSP9 PLIN5 OSR2 UGCG HPDL GCNT4 DSE B3GALT1 MYO9A HMGCS2 FAM13A CXXC4 SGIP1 NOG BIN1 MYCN SMAD6 HNF1B ANXA6 ACOX2 ARHGAP24 H2AC25 CDC42EP2 KCNJ16 IL6R PRKCE SLC30A1 TRIML2 UGT3A2 TMEM164 INHBA OVOL2 EFNB2 CPN1 SMAGP MOB3B ELFN1 SLC22A3 THEMIS2 CX3CL1 EPAS1 TTR S100A16 PUS7L EPO REEP6 CEP85L CD247 VEPH1 RARG SUGCT SLC31A1 RSPO3 UNC5D ENPP1 INA DACT1 DHCR24 BTBD3 LRP2 INKA2 SYTL5 ASPH FAM3B ANXA8L1 TMEM54 CREB3L3 NEURL1 STEAP2 SLC8A1 LCP1 RIPOR2 APOB LGR4 SCN7A SCD5 RFLNA VWA5A ABCG2 LAMA1 PDGFRA HAGHL PROM1 LIN7A MAF RPS4Y1 NGEF GLUL FGFR1 TRIM71 FREM2 DUSP2 RASSF6 KITLG PARD6B HMGCR PITX1 TMEM240 SPTLC3 PITX2 CDV3 TRPM3 PSD3 TAOK3 GPD1L CRB2 NUPR1 GLDC PRR15 CUBN DEPTOR MAP1A FAT3 EPB41L1 SH3RF2 ELAVL2 RABL6 MITF CRYAB PPP2R2B ALDH1A1 KRT15 LAMC1 COQ8A TACSTD2 PPM1J PLCG2 ACE DPPA3 GADL1 GREM2 MGMT PCYT1B SAMHD1 LUM STARD5 GALM CMTM7 PLCL1 RAB3A ANPEP CIDEB PHF24 DOK4 SRGAP1 FILIP1L PRR5 FRAT2 SLCO2B1 SLC6A4 RNASE1 THRB OSGIN1 TAF9B PDE5A PLPP3 ST3GAL1 TSPYL5 ST6GALNAC4 RALYL MAP3K1 REEP1 ADAMTS12 PGF LRRC32 EIF4EBP2 PSTPIP2 DNMT3B KLB SEMA6A PRR13 SUSD3 UGT3A1 PRADC1 GULP1 DAB2 SP8 F12 ETNK2 LRAT GCGR FRMD4A GRIP2 AGMAT SOAT2 ARRDC3 ANXA8 ALDH1A3 LIPG GASK1B ESRRG TAC3 CNKSR2 CACHD1 CMBL SLC68A1 TENT5B S100A14 NDRG2 EDIL3 HS6ST2 ENPP2 TCEA3 FRZB PTK2B IGF1 BCHE FGFR4 HLA-DPB1 TXNRD1 FOSL2 SLC13A5 APELA VAT1L RASD1 GATA5 KCTD12 GATA2 AKAP1 NSG1 SBSPON MGARP ADM AKAP19 FLRT3 SCT EDNRA DPYD SESN1 ADD3 AKR1B10 HLA-DPA1 LURAP1 NQO1 DNMBP ANGPT1 SLC16A1 A4GALT KCTD16 MYCL CARMIL1 SLC16A10 RASGRF2 UNC5B ALPL HESX1 OAF HMGCS1 DDC DENND1C NTF3 HSPA12A NEFL PYGB TUBB4A ANXA9 MESP1 PRRG1 SHISA9 TMPRSS2 FAM193B RASSF10 F7 CASK RAB15 SLC7A8 ANKRD33B MTERF4 LAMB1 PPP1R14A PTPN5 MYBL2 FA2H NABP1 FAM107B AMHR2 NAALAD2
Column: EMS151900-supplement-Extended_Data_Figure_5_Source_Data.xlsx-CLC_D12_DEG-Logfold_change_threshold_1_0_1

Paper: PMC7617064 (part 1 of 20)
